Gene lists read by software from the paper's tables and supplementary files (Rummagene). Names were converted to human gene symbols, whatever the organism studied; row order is not kept.

Genes (2379): LYLDT1, CAMTA1, DEFB134, AIFM1, XCL1, MPPE1, IRAK2, RXRA, INAVA, LEFTY2, C5orf22, EHMT1, LRP4, C16orf90, HERC3, VPS26A, CHRNA1, REPIN1, SLC6A5, NHLRC4, ABLIM1, OGFOD1, HPF1, PHOSPHO1, TFAP2D, USP16, DACT1, ASAH2B, NOX5, JADE1, ASB2, SLC39A3, PER2, RNF122, MPRIP, ATP6V1E1, RALY, MORC3, PCNA, KANK3, MACROD1, PPP2CB, GPR146, KLK14, AKT1, EDAR, ARPP21, PRICKLE3, ZFHX3, HIF1AN, MYF5, SOX9, RUMY2, FIGNL2, PNCK, CLEC4E, EXT2, CRY2, YIPF7, L3HYPDH, DCAF15, CSMD1, PHF11, DACT3, IGSF3, ADGRE5, PBRM1, HMGN5, GPATCH8, PLPPR5, METTL15, MYLK3, MGP, STX6, PC, EGFR, RAB2A, LUM, CHMP4B, TENT2, XIAP, TLE4, KCNJ16, MRPL2, ZNF160, C6orf118, SIT1, NPY1R, RPP30, LCMT1, IDE, KLHL36, LRRTM4, FAM9C, TACC2, AHNAK, LRRC32, CLIP2, RC3H2, ALKBH3, TMPRSS11A, PURA, GLIS2, FUNDC1, OR4D2, LILRB5, GEMIN2, FGF14, SNX7, SCN4A, SOX11, RFC1, XPA, GPSM2, MAGEB3, TENT4A, C6orf58, MRPS7, PGP, COL6A2, MMGT1, MNAT1, MANBA, SP8, CTRB2, TBL1XR1, PDE4B, PPWD1, CCDC200, CACNB2, OR4A47, SERPINB2, PTPN3, PTTG2, IDH3B, IPO7, AMELY, TAB1, PHF12, WAC, PTGER3, CEP131, PABPC5, DYNC1H1, THAP10, ELFN2, CPNE7, SYPL1, RAP1GDS1, LY6G5C, MON2, OXTR, SLC66A1, LOXL4, UNC13A, MTMR11, COL16A1, TMEM80, HCAR3, RASA1, ZNF557, HRC, ADCK1, PRAMEF17, PEDS1-UBE2V1, LRRC47, CABP2, TSFM, NUFIP1, CHTOP, PPM1B, CCNQ, SLC16A5, NXF3, RRAGD, ADSL, ZXDA, NUBP1, VGLL2, PGAM2, CAPN3, ANKS1A, CRTAP, CSNK1A1, HNRNPA2B1, C21orf58, ZNF426, ZNF518A, PHETA1, RYR2, LAMTOR1, RIMKLA, ANKRD52, CHD6, UBA2, KLC4, ZEB1, RHOT1, BBS7, AZIN1, ZNF134, COQ10A, BMPR2, CUEDC1, FARP1, COXFA4L3, NFRKB, BICD2, PI4KB, ABI1, PCSK1, ZNF302, H2BC17, TMEM120A, POMP, PTPRU, TCEAL1, CD99L2, YME1L1, TACR2, ASB5, GALNT1, PSMD4, CEP20, LAMB3, EMC9, ZBTB41, KCNIP1, CASQ2, FOXI3, RFFL, DCAF11, ASB10, PDCD7, DICER1, HTR1B, MED7, NNT, MRPL46, RBBP7, CASKIN2, WDR37, SNRPB, RALGDS, MTM1, PUF60, GJB6, METTL5, OSBPL9, TPMT, GOLM2, SFSWAP, FLAD1, NCOA3, KANSL1L, ENOX2, TNFAIP6, THBD, ASB11, UBQLN2, PGK2, ORC2, PCDHGB4, CIMIP5, VEGFB, TROAP, ACTC1, LRFN1, HCRT, CANX, C16orf96, BIN1, NRP2, SMYD1, MAEA, NIT1, TRIM63, OR7A10, SLC41A3, COXFA4, STAM, GNAO1, ZNF610, RPP14, PSMB2, MAMDC2, STAG2, UBE2D2, SMURF1, APPBP2, ZC3H14, CAMK2B, MATN1, RUMY1, PCDH7, RPA2, EIF3I, RAC1, GOLPH3L, FAM3C, PPP2R2D, FCRL5, RS1, ARR3, PI15, OSGIN1, BCL7C, PLEKHF2, CDCA7L, VDAC1, SPRR2E, COQ9, STAU1, SEMA7A, UBR4, NAIP, ESS2, RGS5, STAG1, DNAJA2, FITM1, ITGAV, WDR83OS, ZNF567, ALDH3A1, MSANTD2, ZC2HC1C, SLC25A26, RBM24, CLEC6A, RPS28, COL5A1, PIP4P2, RMND1, ZMYM4, FAM131C, ALOX5, KCNA5, POLN, KRT39, PRMT5, RTL8A, DTWD2, SLC25A24, NTPCR, FBXO3, NOM1, MRPL20, BAGE, QKI, FAM184B, RGS12, ALPI, TMEM187, TMEM200A, C9orf72, NOL11, ALKBH7, ZNF43, ACHE, NFIB, TRPM1, GPR19, STX2, HSD3B2, EIF2B4, NR1D1, CYP4A22, FARP2, BHMT2, IL24, NUCKS1, FANCL, NVL, SUCO, FRS3, DPYSL3, P2RY10, SNU13, SLC7A5, PRUNE1, EMC3, PPME1, NUDCD3, CGA, COL5A2, MSRB3, CDC14C, DOCK3, TIMM22, NPEPPS, RYK, FAM135A, PDCD6IP, MXRA5, ATP5PF, USP21, DNAJC24, ATP5MC1, RTN1, STEAP1, MRPL47, ADRM1, BCL2L12, CAVIN4, C22orf23, INTS13, ZNF430, RUNX2, TXNL1, ACADL, ZNF280D, PCDHAC2, RAB28, SYT11, IL23R, RAD23B, KAZN, NCK2, CD82, OIP5, SLCO1C1, IFT52, MTMR3, DHX15, NCDN, PXT1, CELF1, ATP6V0A4, BCL6, UCP3, CBFB, HDIP1, FLNC, ATP5MF, UBR1, MTRF1, NOP56, TFIP11, COMMD10, ZNF268, CCSER2, DYRK1A, EXOC3L1, RUNX1T1, VARS2, TPRN, PFN2, SLC1A7, JADE3, RHBDD1, AKAIN1, PTGFRN, SLC4A1AP, CLEC4C, EIF4G1, OR4M1, SLC30A1, TMEM116, OR9G9, COL24A1, ST6GALNAC6, CTDSPL2, MTPAP, RFXAP, TCF19, CNBD1, ATXN2L, ANKRD35, C2orf42, MMP19, SPDYE8, CCND2, SPARC, EDN2, ENO3, ADSS1, BCL2L1, GLE1, DNASE1L1, HOXA9, AADACL2, SRSF3, TMEM54, MZT1, IFT81, PUM3, IFRD2, MANSC1, LTN1, CADM2, RBMS1, UACA, TRPV4, NOS2, ZNF571, RIDA, POPDC3, NDUFA1, CHMP5, PSMG1, SEPHS1, ST8SIA3, RNF187, UBE2H, GTSF1, COX5A, BTF3, ASPH, TRAP1, NXPH4, FAM185A, PRDM8, ZBTB14, ZNF668, MRPS21, MRPL23, HDGFL3, JMY, TUBD1, AMER1, DCTPP1, FXR1, FBXO30, DDX25, WDR75, RBM34, CTDNEP1, COPS8, DTWD1, NDUFV2, MAP2K1, OPA3, FMNL2, PPDPFL, SMIM34, ALKBH6, CARM1, HIF1A, FPR2, FSCB, TCIRG1, ADAM32, ADGRG2, GYG1, TCAIM, PER3, ABCE1, ACSL3, PALLD, RNF31, QTRT1, EOGT, CECR2, GALNTL6, GYS1, UBE3D, MAPKAPK2, NAPG, RTN2, TBC1D1, CITED2, TRAPPC6B, MTAP, CELF4, SORCS3, OR9I1, CNBP, E2F6, UBL3, FRMD4A, ZNF57, MSX1, CGGBP1, STPG3, PINX1, LRRFIP2, CER1, ATP11B, ATP6V1C1, IKZF2, OSER1, TTC9, LONP2, TNC, MAP3K20, CAPZA2, EIF4G2, RPL12, SVIL, PGM5, MID1IP1, CILP, GRIN3A, RAG1, KRT76, ESR2, PUS3, SLC25A18, ZC2HC1A, N4BP2L2, CCDC167, PCDHA6, PPFIBP1, ANKRD7, POLD2, PHPT1, ZZZ3, KAT5, CLVS2, MRC1, ANOS1, MRPS23, SLC22A12, ZNF74, ROCK2, RIIAD1, OTUD4, OPRK1, GHRHR, NKX6-3, UBA5, LAMP2, TRMT2A, HES3, TMEM200C, BMF, ALDOA, TCF12, DHRS7C, GRPR, EYA1, TIMM29, COPS4, PSMD12, MBOAT1, TRIM48, TIAL1, USP2, RPF2, HYDIN, TMPRSS11B, H2BC18, PRDM7, RLN2, ZNF185, SPG21, RBM19, PLXDC2, LRRN1, BCKDK, SRFBP1, DENND5A, GPER1, GAB1, CMTR2, ECD, FANCA, CLPP, WDFY3, MRPL30, CSTPP1, PCDHB11, CIB4, ATXN1, BZW1, HOMER1, CNTNAP4, LDHAL6A, PDLIM5, PTGES2, ZMAT2, TMEM168, PRICKLE1, POLR2B, S1PR2, FEZ1, CCDC136, PRB3, CYC1, RAB7B, TACR3, ZNF883, TCF21, FSIP1, CDON, GNA14, ZKSCAN7, ZBTB20, RALGAPA1, BCAT2, LONRF2, MRPL50, SETD3, TMED5, COG6, XRCC3, OXR1, ATL1, IL20RA, FEN1, MIB1, PHF8, LAP3, PDZRN3, REV3L, XIRP2, RASL11B, NID2, NEDD1, UNC13C, PLEKHG4B, ANAPC11, PDAP1, PIK3C3, KRTAP3-2, PANX1, CDH9, ZNF225, FCRL6, INTS1, ZNF358, FAAP20, CYB5R1, GLRX3, IGFALS, ASB8, ATE1, OR5K3, SCD5, COL11A1, CMC1, TSPYL2, OR2W1, SRGAP3, HELLS, MRPL35, OR10H3, KIAA2013, CCDC28B, SCRN3, MRPL53, AFF1, ADGRB1, BORCS8-MEF2B, EPB41, FASTK, SPTBN1, IMPDH1, AVEN, VPS37A, HOOK3, PCGF6, FOXP2, TMEM218, ATP5PD, AFF3, UBE2G1, METTL6, LRRC1, MAN2B2, MMP17, RBL1, CPA2, BYSL, PIP4K2B, MYOZ1, LARP1B, PRUNE2, RBP5, MTCL1, SLC5A9, UTP3, KPNA6, TOR1AIP1, TMEM65, BABAM1, SCYL1, VPS25, MAGEE1, MYH15, OLFM1, DPH3, HADHB, GPM6B, CCDC88A, MICOS13, NPY5R, PIK3R4, PPP2R5C, CDKN1A, PIGW, DDI2, TMEM160, ATP1B4, SCG3, CRYBB3, TEAD2, MYH8, FGF13, SUPT20HL1, LLGL1, MMUT, CARS2, FOXN3, ZNF235, ALKBH5, SELENOT, CLOCK, SETD4, CYSTM1, ELP6, ZNF772, DCUN1D5, PSMD14, TSACC, IPO13, PRAMEF11, STX17, ANAPC10, TPM2, POU2F3, CACNA1S, STK16, PKIB, OR10J1, MAPK14, ADGRA1, MYZAP, TNMD, MICU2, UBAC1, IFT38, RGSL1, KCTD2, ARL4A, DVL1, TP53INP2, TRAPPC8, PPP2R3B, OR2D3, COL28A1, TBC1D9B, ATP5F1C, HSPA12A, KCTD6, VPS13A, REG3A, YAE1, ADM2, ZNF546, TACO1, MYO18B, MYCN, ZNF606, AGAP1, TCEAL7, TMEM135, STN1, PLPP3, SLC12A2, NME1, KCNB1, RNF146, KPNA1, HAX1, ROBO2, LETM1, CLIP1, ZGPAT, OXA1L, MAPK12, NR3C2, NBAS, FEM1B, DIP2C, B3GAT1, TM4SF1, SLC25A47, VPS41, BRF2, YWHAE, ACVR1, SPMIP9, FLII, FGF23, CPLX2, PTPRR, CHRFAM7A, PFKFB1, TRAF1, BAZ2A, PLBD2, KDM5A, KCNK7, DENND4C, UQCR10, UMAD1, ATL2, BRWD1, TAF7, FAIM, NDUFA7, OGN, ALB, POSTN, CSNK1G3, DDIT4L, RREB1, RAP1A, BTBD3, ENAH, PHF2, UCHL5, ANTXR1, DLG5, LY6H, NENF, DDIT3, METTL23, COMTD1, MED13L, MGAT2, CDC42BPA, CCPG1, C3orf62, TIRAP, RPS6KL1, COG5, BAP1, PFKL, MAP4K5, ODF2L, SEC63, SDCBP, MRPS11, REXO4, GARIN3, CPM, CDC37L1, ZFP30, SERINC1, OASL, ACVR2A, PTPN20, SLC39A9, IGDCC4, SNTA1, UTP23, MYO1H, KRTAP10-12, LAMTOR3, PSG5, MMP21, NHP2, INSC, AGPS, RAX, CLK1, BEND4, BTBD9, GPR84, UBA3, NELL1, PSMA1, C1GALT1C1L, ZEB2, UBR7, UBE2N, ID1, TMEM134, MEX3C, MASTL, BCL7A, PRKAR1A, HLF, PPM1G, UFD1, KLHL24, MERTK, ACAD8, FZD10, MADCAM1, PLEKHH2, DUSP10, HSPB7, DNAH14, GTF2E1, COL3A1, KMT5A, BAG6, CNPY4, DPP10, EEF2KMT, MAML2, ZMYM1, TOB1, EIF4EBP1, FAT4, VWA8, ATP2A2, HDAC2, GPATCH4, MAEL, KLHL20, KCNC2, EPHB1, SCRIB, GGA1, CAMK2D, GASK1B, TTC3, DNAH7, HERPUD2, HINT3, BMPR1A, ARB2A, PLAAT1, DMAC2L, USP3, EIF3E, PROSER1, TULP3, ATG9A, CIAO2B, FIBCD1, BLOC1S6, GKAP1, PPP1R27, AK9, MRPS25, CNNM4, METAP2, SORBS3, GET4, RRP9, STMND1, C5orf34, LATS1, SLC18A1, ELMO2, R3HCC1, TPI1, RPS6KC1, LPA, CCR2, B4GALNT3, MRPL55, GABPA, SSU72, MRPS9, RBM20, COPB1, SLC26A9, MTMR1, PHF6, PRAF2, GAR1, PABPC3, WTAP, RAB9B, WDR38, HSPBAP1, LY9, NOTUM, NDFIP1, GEN1, BRSK2, CACNG1, GASK1A, FOSL2, ASXL3, APOL4, CRIPTO, PYGM, PCNP, APOBEC2, PCM1, MAGEB1, VAMP4, FASTKD2, MRPL45, NSFL1C, ZC3H4, MPP3, RITA1, NDUFAF7, MAD2L1, TRIM49B, METTL13, NDUFV1, ECHDC1, CSTF3, ARHGAP12, SBK1, MEAF6, PSMD10, RBM17, KLC3, TAF6, HCFC1R1, HNRNPH1, FAT1, ADD2, SP3, CHM, COPZ1, ZDHHC17, PHKB, KATNAL1, GPBP1, LTBP2, MATN2, MRPS33, FSD1L, KCNC1, ETNK1, ENAM, SLC25A43, NGDN, ACVR2B, MAPKAPK5, THAP11, ZNF7, LBR, RPE, ILRUN, EXTL2, ACSL4, SYNC, PFKFB2, FYRD1, TRO, RAD17, CAPSL, INO80E, PPP1R3F, MTLN, TTLL8, ZNF197, RPS6KA3, FNDC4, DYSF, CHIC2, SCG2, CDH8, MYMK, NDUFA8, MEOX1, DIO2, DYRK2, FAM9A, PPP1R12A, USP37, LRRC38, PLPP2, COQ3, CRABP2, HELT, PIAS2, SYPL2, BGLAP, BIVM, PUDP, PDCD5, SS18, COQ8A, FSIP2, NDUFS8, GPD2, ATP5MG, MCHR2, CEP85, NR2C1, MAML1, ZNF703, VN1R1, AKAP11, RBM48, SPEM2, RPP21, NEDD8, POU4F2, DCAF6, ARIH1, COL1A1, PREX2, NLRX1, TRIM54, INTS14, ZNF407, ISY1, ZNF775, SAXO6, MFN2, TUBB2B, IL17RD, TMEM61, FADS2, LMO1, TYW1, ZNHIT6, GALNS, ITGA6, COX6A2, PPID, MRPS24, ABHD18, VPS37C, WDPCP, GPR42, TERB2, SLC29A2, MECOM, UNCX, DHRS9, SNX21, POLR2C, KRCC1, NDUFA10, WDR70, FAM177A1, GOLGA4, ZSCAN18, FAM220A, YIPF4, TPM1, LFNG, CKMT2, BRD7, NPR2, RXFP4, ABCF1, ELMO1, DHRS11, TBC1D19, OR10C1, MAP4, PLEKHM2, GPBP1L1, MCM4, TGFA, DHRS7, NEBL, UBE2E3, SLC35A4, NDUFAF5, PLA1A, FGF18, DTNA, FAM219B, HAT1, THAP12, KLLN, PWWP3B, NDUFB6, SELENOO, XPR1, FRA10AC1, SLC71A2, PKHD1, USP7, DSG2, SQSTM1, CDCP1, PCDHA9, USP9X, GLB1, CHRNA9, NUP160, NME1-NME2, RPS24, CSRP3, PDSS1, HYPK, CRHR1, FBN3, NYAP1, OR8G1, STAG3, MISP3, TSGA10, SLC45A2, NTAN1, HOXB3, KHDRBS3, ATG4D, GRK5, PDGFRL, ASCC3, AOC2, FERMT1, TGM5, RIMKLB, TM9SF3, UBE3A, TBL1Y, ATP2B1, RAB23, TCEA2, SUPV3L1, ANKRD39, SPG7, SIM1, ABCD1, CLCN3, CS, SMCP, BPNT2, ARMC10, MED26, FBXO11, THADA, COA1, CHML, PRIM2, GON7, PRNP, MB, NRIP1, CAV3, TOP1, THOC1, PSPH, DRAP1, MATCAP1, FLT4, ZBED8, CUL4A, MLYCD, SGCD, ANK3, BUB1B, CRYBB2, MOSMO, CBLN3, STIP1, SCYL3, GCNT1, TRIM37, PRKN, TNNT3, EYS, RHBDF2, GET1, HMX2, NMNAT1, TIMM23, UBE2M, MRPS12, CAPN12, SIGLEC7, UROS, SPMIP3, MROH1, SUMO3, ASAP1, XK, PDP1, DERL1, TRIM15, EPS8L3, PRPF4, AP2S1, TIMM17B, RAPGEF2, COL1A2, SHC3, FHIP2B, CDC23, CYS1, NPAS4, OLFML2B, TSLIG3B, ANKRD18B, MTERF3, BLM, PPP2R5D, C1QTNF9B, EIF3G, WDR20, RPSA, ME2, BTG3, IAPP, SPTB, PSMD11, CHAT, UPF3B, MIMS1, OR5AP2, SMC3, WASHC3, CRAMP1, SFMBT1, ANKRD49, OR8I2, KCTD5, DPF3, TFCP2, MEX3B, CLMN, PHC3, SUSD4, MYBPC2, PDK2, TXNRD3, RMI1, GAS7, CEP43, RND3, ELOF1, KRABD3, TXNDC15, RAB11FIP2, SHANK2, ZNF77, PSPC1, FNDC3B, OR13C3, LHFPL6, SLN, LILRA6, ZMYM3, ZBTB47, GORASP1, C3orf38, TAF1A, IL3, TSPYL6, WFDC10B, SMIM13, EMP1, ARL5B, SEPTIN11, AFG3L2, MIB2, NECAB1, SACK1A, PCBD1, TANC2, OBSL1, NECAB3, CCL15, SPRR2A, ASF1B, IDH3G, PTPN12, FASTKD1, TCERG1, BCAS2, CELA3A, ZNF705G, KHDC1, TRMT10B, ANAPC7, TSLIG3A, RPAIN, SPON1, LCE1E, KCTD1, DNM1L, CRYBA2, CTBP1, EDARADD, CFAP95, ZBTB25, CCDC112, TTF1, DCUN1D2, BCAM, SNX8, RPSA2, SYVN1, MGAM, RPIA, RIBC1, ISCU, DPY30, MRPS28, EP400, NDUFA9, TRAPPC11, ZNF628, MUSTN1, ZGRF1, ZNF460, GPS1, SUPT3H, JHY, THBS4, CNOT8, PCNX1, CMKLR2, ZNF620, WDSUB1, SLC1A3, TNFRSF10C, RORA, UBE2K, RB1, ZNF423, ONECUT3, FHIP1B, COA4, LIG4, SMARCE1, ATP5F1D, OGFOD3, TMOD1, ZNF627, EGFLAM, SPATA22, CCDC54, MAP3K10, COQ7, LHFPL4, CRYBG1, ALOX15, PEX26, TUBGCP6, ZFP69, POLB, KCNK12, DUX1, LIMD2, H2BC21, RBMX2, APBB2, UBL4A, RPL6, EEF1A2, CNTN6, FKBPL, UQCC1, THRA, PPM1A, PLEKHG7, ELOC, SZRD1, NACA2, ICAM5, ITGB1BP1, RTCA, UQCC5, TMEM117, FOXD3, TCF7, SHC2, PRCC, TRIM62, GPC1, PCDHGC4, RAD52, NCAM1, IL33R, CDKL2, SRM, ITPRIPL1, CA10, FOXJ3, COLQ, MEF2D, NARS2, TIAM2, CACTIN, ZBTB7B, EIF3CL, FAM13A, DDB1, ARSD, SLC6A19, ELP5, MRPL21, HHATL, EXOSC5, TMEM114, KIF5B, ZNF839, MLN, EMC4, SMARCC1, BRMS1L, TRAM2, EMC6, MAP7D3, EIF4ENIF1, TAF8, NR4A3, PHF14, PELI1, OR2B6, LPO, CDK2AP1, SYT2, EXOSC10, RPL27, JDP2, MAP1A, SLC26A6, ZFAND6, TMEM237, ZNF532, TMUB1, FZD9, NES, ENKD1, ZNF143, KLHL9, BLTP3B, GJA5, PDHA1, RAD51C, FAM24B, TCAF2, GXYLT2, AVIL, MARCHF6, PFDN1, ILK, PPP4R3B, SERTM1, PDE4DIP, PRKAA1, FAM117B, PASD1, GLT8D1, ZNF212, SLC26A2, DMKN, NOL3, SFRP4, MSANTD3, PRTFDC1, SZT2, PPIC, COPS5, BLMH, MATR3, PCDHA12, TCTN3, IL4I1, ZNF175, RPRD2, KLK6, DMPK, CYB561, ZNF713, PRPF40A, PFKM, CHRNA3, TMEM255B, ANKRD9, NXN, PYDC2, CHRM2, SH2D5, CRCP, UBR3, OLFML2A, PDPK1, ATPSCKMT, SLC30A9, MARF1, KRT33A, COL15A1, SLC25A34, MAPKAPK3, TOMM5, IREB2, RER1, KDM7A, SPTBN2, SAXO5, RPS21, PARG, SRP68, ZMAT3, TOM1, CTNNB1, SARM1, EMC2, KLRC1, RGMA, GRB10, DPH5, OR4C3, CCL3L1, TRIM4, THAP8, KNOP1, NAA50, G3BP2, MAP7D1, FRS2, DHRS7B, SIX4, UHMK1, FOXL2, DROSHA, H2AX, PACS2, CHSY1, PDF, NOC4L, FAM8A1, NFIX, GNE, MAP3K3, WLS, CAST, LRRC74B, RP1, CDC42EP3, TCP1, MORC2, GCNT4, STAMBP, SCART1, GSTM2, CATSPERD, ABCC5, ZNF485, DRICH1, HCRTR2, MTX2, PTBP2, VEZF1, PCK1, BIRC2, ANXA2R, FRMD6, TIPRL, RSRC1, CTNND1, MRPS26, STUB1, HES5, TRIM55, PYGL, ZNF518B, ZNF264, APLF, NAP1L2, ST3GAL3, DBNDD1, FBXO17, CLASP2, ZNF555, ZNF605, ATAD1, RBPJ, TOMM22, ZNF35, CLEC2B, CAMK2A, FEM1A, LRPPRC, ABHD2, ZNF347, SMTN, AK4, RBM18, SSBP1, EMG1, POP7, DNAH8, SPDYA, MRAP2, XCL2, KATNA1, AP5M1, IFT22, MAPT, PHKG1, PTP4A2, NPHP3, SP4, TRIM60, EPS15, TCF24, FAM120C, PDE4D, KLHL7, MRPS18A, AKAP19, UQCC3, DCLK1, ESRRG, SASS6, BCAP29, QRFPR, TMEM203, LIPT1, PSMC4, MRPL27, GUCY2D, MN1, GPN1, PLEKHJ1, ZNF304, DEAF1, INTS4, MYL1, SH3BP5L, CACYBP, NBEA, ACSF3, MPI, ANKZF1, H2BC9, PCDH19, RP9, KCNK16, HECTD1, FAP, SBF2, PLEKHA2, MXI1, ACTN2, NBPF3, PRR14, FAM241A, SBK2, NRAP, RIOK2, GOLGA7, INPP5D, MCOLN3, CPEB2, CELSR2, SSTR3, ABI2, OBSCN, CSRNP3, ZNF322, S100A10, NRP1, ACKR4, ABHD12, ZFPM2, VLDLR, ERO1B, CEP350, PCDHGB6, PTP4A3, SGPP2, ADAM15, PLCD4, PDLIM7, VPS50, NOSIP, KREMEN2, ZNF599, TCF15, PRKAB2, MIA2, TRUB1, RAB44, MLLT10, YAF2, TPPP3, EGLN1, LRRC39, PHF10, ARID1B, SPATA24, EAF1, SMARCA5, DNMT3B, RHOBTB1, ZNF195, PLEKHA7, RDX, EIF1AY, SEZ6, BRMS1, NPHP1, GEM, TNIK, ZSCAN5B, MGAT5B, MFAP1, GPN2, RTN4, CRPPA, BTBD1, CELSR1, OGDH, CEP112, SNRNP25, DERL3, ZNF263, TMCC1, ARHGAP21, ADCY10, EXOC4, TOMM20, EXOC6, CDKN2C, POFUT2, RAMP2, SRSF10, ZNF106, NMD3, TIGD7, COX4I2, CIPC, CTAG2, GPR142, ADGRE2, SYT9, NPLOC4, DIAPH3, CORO6, JAKMIP3, PREPL, JOSD2, KCNF1, HCN3, HOMER2, KIDINS220, STXBP5, MEIOC, TXNRD1, PRPF18, FLOT1, SULF2, CKAP5, FNDC5, RPL26L1, FOXN2, CSDE1, NACA, C9orf85, USP40, GPRC5B, ZNF579, PSMB6, OR2A14, PCF11, NDUFB7, RAB22A, MLX, RUFY3, HIPK3, VPS11, ZFAND1, ZNF451, GALR3, NDUFS7, MSI2, CAB39L, UAP1L1, THNSL1, PINK1, ARRDC2, SH3PXD2A, CRAT, GAPDH, PRKDC, SNX13, SIAE, CSMD2, NUP153, HERC4, PTCD2, MAP3K7, SIGLEC12, LSM10, CCDC38, NDUFB11, SLC2A8, METTL18, LAMA3, LHX5, TP63, BICDL2, MPHOSPH6, LCE2A, BEST3, EFCAB10, JMJD1C, BRD4, ENTPD1, SELENOW, REX1BD, GUCY1B1, KCNJ12, KIAA1143, ROPN1B, POTEJ, CALHM3, KCNA2, TMEM132B, CDH18, SMS, SPAG7, TMEFF2, KAZALD1, COG4, LYAR, SSNA1, RGS3, DNAJB4, CYP4F3, IL17RC, SPOPL, NDUFA11, TRIM29, PADI3, GPATCH2, SEMA3E, ARSB, ZC3H13, AGPAT5, IGFBP3, TMEM67, HMGCLL1, MAMSTR, SLC30A5, FAM89B, CASQ1, FKBP3, GNA12, SEC22A, DPP8, PROCA1, NFATC3, TMEM35A, TMED10, MYBPC1, CEP89, HNRNPUL1, SCARB2, CD79A, ERN1, PAXBP1, ADAMTSL1, WSCD1, CYP11A1, UBAP1L, SIM2, TRAF6, SKP1, HEMK2, KCNK4, SGCA, RORC, AMDHD2, POLR3A, CTHRC1, TP53BP2, PKIA, NARF, TSHZ3, ZNF585A, BUB3, AWAT2, UCK2, ACTA1, TFRC, EFCAB11, NIPSNAP2, DPP6, BRD10, P2RX2, ADNP, SPMIP6, ZSCAN16, TRAPPC12, TRIP10, TAF13, PIEZO2, ZNF319, AIMP2, UBE4A, MAPK7, ANGPT1, LOX, APLNR, CELA3B, DRC11, UGP2, CDK13, NTAQ1, ZKSCAN1, MKLN1, NQO1, CSRNP2, KDF1, INF2, SLMAP, ARHGEF37, GRIN1, NAB2, ARHGAP25, EYA4, ITGAE, CLEC3A, SIX1, RHOJ, PPP1R3B, CMSS1, HMCES, CLDN14, HOXA4, PRND, HMGXB4, NUP188, AMOT, URI1, BBIP1, NEDD4, SLC16A10, ASB12, LIN7B, CADPS, DSC3, CMPK1, GSTT1, MRPL18, OSBPL3, OR5AR1, FBXO34, CPEB4, GLIPR1L2, PPP1R3C, ARK2N, CCDC106, ATP5IF1, COIL, FXYD1, COL6A3, SYN1, DYNLL2, SPAG9, TBX15, NSD1, LPAR1, TFF2, ZFP82, CSNK2A2, GALK2, CD1E, KDM4C, EIF1AX, GMNC, LIPJ, PPIE, CACNG4, SH3PXD2B, NPL, ESRRA, DUSP29, TGFB2, HDAC7, ENPP4, LRRC30, NTMT1, ARL2, IARS2, NFE2L1, CENPN, MRPL34, PLEC, ORC3, USP13, STX1B, HIKESHI, LGI1, SLC26A1, MAN1A2, MRS2, CARNS1, TFDP1, CCS, SFRP2, KRTAP21-1, BANP, KLHL41, PRKCZ, MEGF10, GUF1, C1orf21, SULT4A1, MNDA, CFAP144, NEB, SMARCA1, RRAD, MYO18A, SLC25A3, TMEM143, TSPAN17, CLRN2, EBF2, OTOR, WDR44, NF1, SAR1A, IL37, MLIP, XPO1, NREP, TMEM106B, CHORDC1, ARAF, MAF1, KAT8, SLC25A4, LAMC1, ARMCX4, SLC44A4, RBBP4, LRR1, SLF1, RBBP5, KRTAP12-2, DES, SHARPIN, ZNF48, CTNNAL1, SEH1L, STK38L, PSMC6, CYB5R2, CWC15, ZNF614, MRPS35, HOXA3, ACSBG1, IFT74, TUSC2, RBM45, MRPL43, SERINC5, WEE1, TMF1, RELCH, GABPB1, MEF2A, TTN, PWWP2B, OR4D1, INVS, TRIM24, GPS2, HES6, PLA2R1, TMEM64, UGGT1, ADAM9, PAQR3, CRHBP, ITIH6, HNF4A, CASD1, DCHS1, SMARCA2, GUCA1B, AMFR, SYNJ1, PDLIM3, G0S2, SKIC3, EML4, ACOT9, JPT1, VPS26B, MYOT, ABCF2-H2BK1, FDXACB1, PPP1R14B, CCDC86, ACO2, CARNMT1, AQP4, KANK1, DR1, RHOD, CNPY1, DFFA, KCNJ4, CLCN5, ZNF665, SSC5D, ATAD2B, NDUFS2, PFDN6, CMTM3, DAPK2, CDNF, PRCD, DGKZ, APOBEC3C, FBF1, MITF, PTDSS2, SFT2D2, CABYR, GSTP1, MYT1L, SNPH, NTN4, EEF1D, XXYLT1, COL12A1, ZNF799, POMGNT1, CNOT11, CNOT7, TRIM32, NRARP, PJA2, EIF4E1B, MVB12B, ABHD17B, ATXN3L, PRRG1, TPTE2, CLEC2A, NME7, MNT, SAR1B, ERCC1, ZNF576, P3H4, REEP1, PTHLH, TTC28, DCDC2B, ARL8B, ACSM2B, ILKAP, ATP13A4, CENPB, IRX5, KPNA3, USP46, NDUFA12, GLUL, CCDC85A, CYP4F2, ENDOG, TTLL3, CDH13, CHRNB1, ING2, UQCC6, SH3D19, HNRNPH2, FBXO45, ACBD3, DYNLT4, ZBBX, PARP8, CALML4, MAP1B, H3C13, CDCA7, SLC22A2, PSMD7, RAB4A, ZSCAN29, RAP1GAP2, OSBPL6, COX7A1, ANGPTL2, MAP2K6, MYH3, CDK8, MRPS17, DNAH6, EIF5A2, HNRNPC, ASAH1, SPARCL1, L3MBTL1
Column: NIHMS1988356-supplement-1.xlsx-ST2_SkMus_DEG-Unnamed_11

Genes (1335): UCHL3, C7orf25, RGP1, POGLUT2, SUMF2, NDUFA9, GREB1, SMARCD3, FRYL, CCDC89, SIRT5, SIGLEC15, MRPS12, LCN1, UQCRHL, ZNF547, OR10X1, IRF7, PROKR2, GRPEL1, CAMK2B, KLK14, HPS5, C1QTNF9B, C1QTNF6, AP3D1, FAIM2, SNCB, CMSS1, MAP4, TOP6BL, H1-5, GALNT1, ZNF585A, CPEB4, SEPTIN8, IL25, CTNND1, CRLF1, P2RY14, DEPDC5, HTN3, CCDC91, KCNS3, ARHGAP12, DSC3, C1orf226, OGFOD1, PHF12, CFAP44, DCDC1, ZG16B, OR52J3, MOCS2, DENND2C, HAL, UTP11, COG4, PLXND1, NANOG, RECK, ALG2, STN1, AMOTL2, EMC8, ANGPTL5, HBEGF, MYL2, SULT1C3, KSR2, MYBPH, VEGFB, MYH13, CAMTA1, MASP1, WBP2NL, MRPL2, FOXR1, INTS11, MRC1, ITGB4, IL22, TRAP1, ARX, KCNA5, TXNL4B, ZSCAN21, USP15, TIRAP, EZH1, OTUD7B, APOBEC3F, DCN, RLIG1, COMT, SCO1, NHSL2, HECTD1, FBXO32, RBFOX1, ZNF423, NR1I2, ZDHHC9, PGF, ITGB1BP2, BLOC1S6, PDLIM3, WDR5, MTLN, ATP5PB, CARNS1, STXBP1, ZNF394, SPDYA, OR5T1, WNT7B, MANEAL, FAM110A, CAPN10, MTX2, TACO1, RFESD, EXOSC8, PPHLN1, CHRM4, IFT38, DCAF11, RHPN1, MAPK8IP2, SGK1, PTTG1IP, ARRDC2, ZNF3, PDCD5, FOXI1, PGR, PCDHB11, ATP5MC1, PARD6G, RGS12, APOBEC3A, B4GALT7, COQ8A, OR8K5, ELFN2, KCTD18, CCDC85A, FLNC, PDE9A, H2AC13, KCNJ13, CRAT, TPM1, SLC44A5, FAM124A, TVP23B, EDARADD, RDH13, DTD2, SCN1A, NDUFV2, DNAI4, THAP5, SLC45A2, RBM41, PKDREJ, MED7, RNF144B, C5orf47, RFX3, SLC25A4, COQ10A, ITPA, TGFBR3L, CLDN4, CCN6, CGGBP1, IER5, MLH1, TTLL2, SPAG4, CCR8, CBFA2T2, ACSL4, DNM1L, SLC1A7, MANBAL, NIM1K, C1orf21, NCEH1, PHKB, HTR4, IFT56, ESM1, ELOC, ADAMTS2, ONECUT3, TCF19, ASAP1, KERA, ANKH, MRPS35, KREMEN1, ABCD3, GHSR, FKBP3, RBM24, MIMS1, OR7G1, H4C12, YPEL2, TMEM273, C1R, RTCA, SLC33A1, EMC6, TXNRD1, THAP1, ZNF76, LRFN4, ZNF605, KMT2E, PAWR, ZNF385D, KIF1B, PPP1R1A, DNAJB5, SLIT3, MSANTD3, PRR19, MTFR1L, C22orf39, GPRC5B, XIRP1, SF3B1, CHCHD10, NMRK2, TNFSF12, CDKL2, SLC37A3, PLA2G2D, SCRIB, PATZ1, ABHD17A, ZNF358, PFN2, EPDR1, VLDLR, NDUFB9, CDC42EP2, SCAND1, DMBX1, TBCE, LYST, LONRF3, MLYCD, SLC26A8, OR10A3, TSPAN11, CNNM3, RINT1, SMIM10L2A, CCDC81, ATP5F1A, COMMD9, ARMC8, PDSS1, FYB1, ZNF548, HOXA4, NFIX, NIPSNAP3A, SEMG2, ADAMTSL4, CLTCL1, AGFG1, ACO2, RBM48, RADIL, PWWP3B, PDE4C, GTF3C4, PKD1, DNAH12, ZNF627, GPR15, ANKRD36B, ZNF200, KRTAP19-1, BAG3, CPSF4, ABCG1, MORC3, MRPL21, OPN1LW, JAG1, TAF1B, MAP2K6, TUBGCP2, DVL1, PJVK, NIPSNAP2, LCMT1, TANGO6, CCNI, PHLDB1, SPATA22, SLC71A2, SYPL2, SETD4, SCN5A, SCCPDH, TMEM154, MIX23, NUDT11, POFUT3, JPH2, CLP1, SMTN, ANKZF1, PIAS2, APPBP2, PSMB11, CYCS, MAPT, SIAH3, RHOBTB2, MDH1, ASB10, MTFP1, VPS53, HOMER1, CLVS2, NECAB3, TMEM135, CCR2, OR4K13, PRIM1, NANOS1, CCDC9B, TBC1D25, SLC2A11, CABP5, DLAT, OR2T33, PIGM, SUCLA2, CFAP144, FCGBP, HOMER2, SIRT4, PPP2R3B, RFXAP, ASB12, GPHB5, DEMA1, NKX2-4, SPMAP2, PTPRK, EMC3, RBBP6, GPKOW, AZIN1, JDP2, ACSM2B, CHAF1B, TOMM34, TRIM36, CPEB3, B3GALNT1, PALS2, UPF3A, CISD1, TMPRSS3, FMNL3, SAMD9L, PRR23E, ABCA10, DTNA, HSPBAP1, FASTK, KLHL20, ATG4D, DNMT3B, TNNI1, PHKG1, HPCAL4, NDUFA12, ITPRIPL2, RUFY1, PSMD14, ANXA6, ZNF329, GPS1, NDUFAF5, NME2, CRYBA1, UCP3, CTDNEP1, MEF2C, FRMPD2, KLRB1, EDN2, PMVK, CA14, CTDP1, ZNF846, KRTAP6-3, EPS8L3, RTL8C, DNM2, HPSE, PTCRA, USP54, RASL10A, STPG2, NDUFB6, PABPN1L, TAPT1, EFCAB14, ATP5PD, CACNB1, PAPOLG, PRKX, DNMT3A, NFATC2IP, COL24A1, TMEM95, COX6B2, RRAD, KATNBL1, PATE2, MARCHF5, NPDC1, CACNA1S, IQCC, XK, MRPL1, ZNF830, ITGA4, MTPAP, COX10, ZNF425, WFDC12, DTX2, ARL6IP4, ATP5MF, ZNF577, MTX3, RECQL5, MEOX1, SLC22A14, STARD6, LRRN3, TIMM8A, DUSP10, METTL13, ZNF155, TNNT1, POC1B, PWWP2B, DENND4C, KRTAP3-2, PCDH7, NRIP3, GPR141, TAAR9, KYNU, ST7, PFKFB2, ENAH, ZNF451, TSC2, H2BC9, MKKS, PDK4, SIVA1, KIAA0586, DDX53, FAM43B, TNN, SNX18, SLC19A2, FASTKD5, MYF6, RUSC2, MRPL55, PPTC7, UPF3B, WDR70, KIR2DL5B, ZER1, HEG1, MICAL2, PKIA, DHRS7B, TKTL1, TRAPPC2, IMPG2, ARHGEF9, NDUFS2, SAMD1, DYDC1, SLC16A7, PRR35, MEI1, TBC1D28, COP1, ILKAP, ECM1, LRRC18, S100PBP, NDUFS7, OR2W3, COQ9, KHDC1L, PKN1, DNAJA2, NANP, OTUD7A, ELOF1, RBMXL1, DSTYK, SLC38A4, CASP14, RARRES1, MYO10, FAM131C, MED14, TSPYL2, ADPRHL1, TP53INP2, MXRA8, RANBP3, ETV4, DGKZ, FZD3, PEG3, NUDT16L1, RAP1GAP2, FASTKD2, TBX20, ZC3H15, PEX11G, TMEM207, TFRC, ANAPC15, EIF2S2, NANOS3, PRR27, MYCN, ARHGAP6, PRAMEF22, AKAP8, DCUN1D5, NFASC, ZNF253, FHIP2A, MALSU1, SEMA6D, ADGRG6, RNF113A, KIAA1586, CASQ1, PEDS1, CR2, RNF150, PCDHGA3, OR7A10, RFC1, NIPA1, RPS6KB1, ARID5A, MROH5, SMIM13, FOXK1, CCDC97, PKP4, OSGEPL1, SYT11, PITX2, TOR1AIP2, CDK16, MYOG, CCDC185, C6orf141, BCCIP, MPZL2, CSNK1A1, CAPN6, LRRC1, SLIRP, TBX22, TTN, LGALS3, HMGN2, C17orf100, SP4, ATP5F1D, GFM1, CDKAL1, HGSNAT, MUC4, LYSET, CATSPERE, STARD7, SSNA1, TATDN1, LRRC2, VSTM5, PLET1, SERINC4, PCDHB6, KRT76, PLCD3, TMEM232, ERC1, UBE2I, UQCRB, HPSE2, PIN4, RLIM, FBXL14, ACADSB, DEFB129, ST8SIA1, PCARE, HORMAD1, SRRD, HMG20A, GM2A, ZNF737, TNPO1, CSMD3, IRF6, SLC25A3, SLC9A2, FASTKD1, PTGER3, MESD, HENMT1, TLR10, SKA2, KDM4C, NEURL1, MARCHF1, TRIM61, SLC29A2, OR5K4, CACNG6, CORO6, TAS1R2, HEATR3, MSI2, IKBIP, COPS4, C21orf91, MRPL35, TBC1D16, RPGR, KCNA7, MYBPC1, NRG4, UNCX, PPP1R27, C1orf146, OR9I1, SNAPC3, TMOD1, CADM2, DISP2, ARPP21, PALM2AKAP2, ALX4, ATP5PF, TOR1AIP1, PLPP2, TEX38, SLITRK5, SLC16A6, MICU1, UGT1A4, RAPGEF1, NRIP1, CCDC38, TM2D1, AKAP11, STYX, SPOPL, CEP152, S100A7A, HYAL1, TOMM40L, DEFB108B, PCDHGC3, PDE6D, PTPA, MPHOSPH9, FBXO38, IPO13, CRHR1, NFKBID, FBXO42, LRRC37B, COX4I1, RAET1L, DDX55, RETREG1, CC2D2A, TCP11L1, FSD2, SLF2, SBK2, CFAP90, ANGPTL2, TMEM254, PLCZ1, PDK3, KANSL1L, HYCC1, MTA3, CDYL2, HOXA2, PPP2CB, NOXO1, ZBTB34, PCDHB16, SGO1, DGLUCY, CHLSN, LLGL1, MTFR2, PHF10, ZNG1A, TRMT44, CASD1, AP5M1, THAP2, COX5A, GTF2IRD1, ACVR1B, LRRC66, TET1, PSMC3IP, THBS4, TMTC1, FBXO22, EXOC6, SLC44A4, SMIM11, MBD2, SWAP70, OR2Y1, OR4C46, LRRC39, ATG13, AXDND1, IL22RA2, ASAH2B, L2HGDH, SMYD1, TNFSF13B, OR2M4, SLC12A6, LRP8, ADCY10, MAP3K21, NDUFA8, SMC2, UFL1, TSSK6, EGFLAM, CEP76, DUSP8, CCDC198, COL1A2, CDC42BPA, PSPC1, MPHOSPH8, ATP5PO, SPAG9, DNAH6, SFTPD, LMOD2, USP13, CPLX2, SLC67A2, RNF34, TSC22D3, CRABP2, IL2RA, STMN2, UTS2R, AGBL5, AAMDC, NDUFV1, SOX2, RYR2, GRIA3, DMAC2L, HLA-A, GRHL1, KRTAP9-9, CLEC3A, PMS2, PDHA1, OTUD6B, OTOGL, OR1D4, KLHL40, BPIFA1, MSH3, MYL3, POLR2M, SH3BP5, SERPINE3, PDPR, PGP, LIPT1, ERMARD, CKMT2, KIAA0930, SLC25A12, HOXB13, TCEAL7, DTNBP1, CNRIP1, MUC5B, COMMD5, DERL1, ZNF302, M1AP, NLRP8, TMEM52, SMPX, CUL4A, NDUFB3, BCL7C, FYCO1, GPC1, INTS14, PKM, GCNT1, ZKSCAN2, PGM5, IL17RD, GABRB2, TDRD9, NKX2-6, MRPL33, MYF5, ATP6V0A2, FAM171A2, CCDC28B, GMNC, ACTR3B, MRS2, OCM2, TMEM132C, CCDC163, SQSTM1, PHF13, ABHD17B, ADGRB1, SUCLG1, GRIK3, SPRY4, GIT1, MAP1A, DCAF5, PATE1, SEC22C, C18orf54, MND1, CD59, PIGN, MMP16, HYAL2, USP51, SGCD, OSGIN1, SNX29, PLEKHG4B, TAS2R8, MAST2, SUPT20H, SLC25A34, DNAAF3, SGCB, TMOD2, XPO4, CD207, CHRM2, GNG13, MTSS1, NQO2, EBF2, THAP3, KRTAP11-1, TMEM185B, SERPINB9, TPPP3, VWA1, RMND1, SPACA6, SLX4IP, GPR19, MOB4, KLRF1, SLC49A4, FBXW7, BDNF, SRA1, PCDHA5, CYC1, ZNF2, ACVR1, BCL2L13, ATXN1, C11orf21, PSMD7, PLXNB2, NDUFAF6, PKIG, CACNA2D4, CYBB, TNMD, SOCS7, HNRNPA0, NSUN3, LHX5, SLAIN2, DELE1, HEPACAM, NEIL3, MUC6, CPO, RPTOR, OPRK1, PRKDC, BORA, ANKRD31, RGS19, PKMYT1, SIM2, LMX1B, ITPKA, MYO18A, RAB40B, NEK7, ELOVL3, FNDC4, IDH3B, LIPM, MGAM, TACC2, KIF14, KCNU1, NELL1, GGCT, ZNF331, FBXW11, CYB561, NDUFAB1, HOXA1, WNK1, UPK1B, TRIM33, ERCC6L2, OR7G2, CNNM2, RYR1, SYNPO2, ZNF160, CS, EYA1, SPTBN1, TROAP, GIN1, PRMT1, CDON, BRF2, TNR, F7, USP48, TPM3, TRMT2B, FOXP4, MSRB3, ATPAF1, CRIPT, SCHIP1, CLRN2, ST8SIA3, ITIH5, ATF3, GAN, TCP10L, GMPR2, POLQ, PHOX2A, PPP1CB, KLHL41, COQ7, FAM162A, CSNK1G1, ITSN1, ZNF681, SKP1, DLL3, HES4, OR6C75, AK6, SLC6A5, CCDC62, HSPB1, ACTL7B, BMPR1A, DEPDC7, HSPB8, PWWP2A, GLUL, UCN, TGFB1I1, OR5AP2, KCND1, ATP5F1C, KCNMB4, OR4C3, HOXA3, BICD1, IL33R, LSP1, COQ3, NFATC3, ARL6IP1, ZNF133, MEAF6, PTCD2, TSPAN2, C1orf87, CCSAP, HMCES, PARL, CXCL12, CRB1, PICALM, ATP9A, ATG5, KCNJ1, PITX1, METTL21A, PDHX, RIPK4, LRRC23, PGAP2, TRIM17, PSORS1C2, SBSPON, ARHGEF10L, PBRM1, CYSRT1, NDUFS8, HOXA10, TARS3, POU5F1, ACTBL2, GXYLT2, CCDC86, CHD3, FARP2, CILP, CSF2, SUCNR1, LRRC61, FBXO44, MTREX, MAB21L3, ATP2A1, PCSK4, DNAH14, OR10C1, STRADA, SOWAHA, IL36B, LYPD5, BTG2, GPATCH4, GPR151, ACYP1, CPLX1, NDUFS4, PNPT1, PLEC, CTTN, GHITM, SRCIN1, ROPN1, SEC14L3, PAX6, MRPL34, KPNA1, NARS2, MAP2K4, LRRC40, STAMBP, USP36, CFAP74, PSEN1, AFG3L2, POLR3G, ANKRD9, LENG1, RGS5, CIMIP6, ATP5ME, MRPS23, RPL26L1, UGT2B7, CBLN1, ERN1, GSKIP, SLC8A1, MYL10, UBA3, SLC25A42, ZNF99, TNNC1, ST8SIA2, PPP1R1C, ANKRD23, PHACTR2, PRUNE2, PHTF2, MANEA, SPO11, DTHD1, PPFIA3, FER, BMX, QRFPR, CST9, MYL6B, MAPK14, CHIC1, PCNX4, CNNM4, NUDCD3, SVIL, GPR15LG, CAPN7, OR4C12, GTSF1, C16orf54, ANTXR1, PFN4, CAND1, OSER1, MAVS, SAMD13, ARID1B, PRR15, BRCA1, SCMH1, PDE1C, CD55, PRKG2, LY6H, GLYATL3, SPTBN2, ATP5MG, CPOX, NLGN4X, BNIP1, SDK2, MLIP, RANBP2, USP39, ACYP2, FASTKD3, CSNK1A1L, SCEL, ADCY5, TNFAIP6, ATAD1, DHDDS, DACT3, TMEM164, FBXW8, FAM169A, LILRB5, TELO2, TAGLN3, PDLIM7, SLC25A14, ANKRD16, EIF3CL, ZIM3, RPS6KA3, DDIT4L, LAMP2, OR52M1, CAMK2G, TMEM234, CALHM4, SMARCA2, SPRY1, ZXDC, SEMA7A, SH2D2A, FAM131A, COX16, DSEL, UQCC1, FAM78A, DHRSX, KCNC1, CYP11B1, SCN2B, H2BC18, DYNLT2, DROSHA, B4GAT1, EEF1AKMT2, MTERF3, SLC6A6, FKRP, ESRRA, ZFP69B, NR3C1, MMP28, FANCA, LSM10, KLC4, IKZF2, BAGE4, HYDIN, RAD23A, TRAPPC9, RAB11FIP1, ISY1, EIF4EBP1, SCUBE2, DMD, COBL, CRYBG1, RNF133, VASH2, FOXL2NB, ROPN1B, PTP4A3, ANKRD29, KCNK4, DHX40, MIS12, ABCC3, MAGEC1, CCSER2, ANK1, ORC4, BTBD8, SIX1, MYOT, COXFA4, VSTM4, LRRC63, KIAA0825, ZNF197, RBMXL2, HAPLN1, ATP5F1B, OR10A7, MED17, GPSM1, FCAMR, C4orf50, MRFAP1L1, MBOAT1, LMCD1, CCDC184, MRPS5, OR6N1, KCNIP4, KLHL34, SLC25A6, HK2, EPN2, CDKN3, HDAC7, H2AC11, INO80, CHAT, FASTKD4, SLC6A16, DCAF4L2, FEZ1, ZNF699, ZNF142, SLC26A9, UFM1, OR2J2, TOP1, LRRC3B, NEURL2, COL12A1, TNS2, SPG21, PLGLB2, PDE4A, STMND1, BOLA3, MYOZ2, VGF, ID1, MAPDA, CIMIP2A, TIMM23, RNF222, ATP2A2, CLSTN1, ASB8, SAPCD2, MROH8, OR2A2, REEP1, TBCCD1, PCDHB3, DUSP29, AHNAK2, SLC12A2, BRMS1L, OSBPL1A, GRID2, KRT34, LDHA
Column: NIHMS1988356-supplement-1.xlsx-ST2_SkMus_DEG-Unnamed_16

Paper: PMC11686573 (part 3 of 5)
